Paper: PMC1915631
Gene lists read by software from the paper's tables and supplementary files (Rummagene). Names were converted to human gene symbols, whatever the organism studied; row order is not kept.

Column: 10875_2007_Article_9074.nxml--Unnamed_0
Caption: = 0.028 and IFN-γ (P = 0.009) were decreased in the rosiglitazone group (Table **II**)  Cytokine Concentrations in Colon and Spleen HomogenatesCytokineaIL-12p70TNF-αIFN-γMCP-1IL-10IL-6IL-4IL-2
Genes (5): IL2, IL6, IL4, IL10, CCL2
